Source: Rummagene, which extracts columns of genes from supplementary tables. Genes are given as human symbols even where the study used another organism, and not in the table's order.

Genes (22): CDH1, TGFB1, WNT4, TGFB2, HPRT1, IL6, IL10, REN, VEGFA, IGFBP7, CTNNB1, LCN2, GDNF, TNF, WNT11, TBX21, LRG1, GATA3, HAVCR1, HIF1A, SIX2, RET
Column: 41390_2024_3222_MOESM1_ESM.pdf-0-Unnamed_0

Paper: PMC11772250
